Paper: PMC6759057
Source: Rummagene, which extracts columns of genes from supplementary tables. Genes are given as human symbols even where the study used another organism, and not in the table's order.

Column: v1.xml-Table_1-Gene
Genes (7): PTEN, MSH6, TP53, PALB2, TSC2, BRCA1, BRCA2
